Paper: PMC3012179
Source: Rummagene, which extracts columns of genes from supplementary tables. Genes are given as human symbols even where the study used another organism, and not in the table's order.

Column: zdb258.nxml--Symbol
Caption: value = 2.13 × 10−3. The corresponding genes (n = 76) are listed in **Table 2**  Mitochondria genes regulated by FTO overexpression in human myotubesACOT9ACSL4AK2ALDH7A1ATP5BATP5IATP5J2BNIP3CABC1CCDC56CKBCOQ2COX18COX5BCTSBCYB5BCYBACYC1DGUOKDPYSL2FAM82A2GATMGPX1HEBP1HIBCHHSD17B10IDH3BIDH3GISCA1ISOC2KIF1BLACTBLONP1MCATMLYCDMRPL13MRPL20MRPL27MRPL30MRPL44MRPL47MRPS22MT-COIMTIF2NAPGNDUFA11NDUFA12NDUFA3NDUFA6NDUFC1NDUFS5PARS2PHB2PMPCBPPIFPRDX4PTCD3PTRFRAB32RTN4IP1SARS2SCP2SLC27A3SOD2SPNS1SUPV3L1TACO1TIMM10BTIMM23TIMM8ATIMM8BTIMM9TMLHETOMM34UQCRVHL
Genes (75): DGUOK, AK2, NDUFS5, MCAT, ATP5MF, TIMM9, CYC1, CTSB, NDUFA12, CAVIN1, NDUFA11, RAB32, NAPG, PTCD3, IDH3G, VHL, SCP2, MTIF2, LACTB, LONP1, MLYCD, PPIF, MRPS22, SOD2, CYBA, TOMM34, TIMM10B, RTN4IP1, MRPL47, ATP5F1B, BNIP3, SARS2, MRPL30, COQ2, COX18, CYB5B, GPX1, TIMM8B, NDUFA3, CKB, HIBCH, ACOT9, MRPL44, SUPV3L1, DPYSL2, COA3, SLC27A3, ISOC2, IDH3B, NDUFA6, UQCR11, KIF1B, ISCA1, NDUFC1, PHB2, HEBP1, MRPL20, ACSL4, SPNS1, HSD17B10, PMPCB, PARS2, MRPL13, GATM, PRDX4, TIMM8A, COX5B, TMLHE, ATP5ME, TACO1, COQ8A, RMDN3, TIMM23, MRPL27, ALDH7A1
